Paper: PMC7458232
Source: Rummagene, which extracts columns of genes from supplementary tables. Genes are given as human symbols even where the study used another organism, and not in the table's order.

Column: medi-99-e22047-s002.docx-0-Gene_symbol
Caption: Supplemental Digital Content
Genes (144): PALM CLEC4E GATA2 WDFY3 LRRK2 NCF1 FPR1 SH3RF1 CEP70 ENTPD1 SOX4 MSI2 SVOPL OBSL1 IGF2R QPRT TMEM44 SERPING1 NLRP12 ATXN1 MEGF6 MACROD1 CCDC102A ME3 HSH2D OSBPL3 FCN1 CEL EGFL7 LILRA3 MYO5C CD101 SPINK2 PADI2 SHANK3 FCRL1 CSRP2 CLIP2 FPR2 MN1 CYBB TRIM71 CHST15 SMAD1 SLCO4C1 MEX3B FSCN1 RHEX GPR65 KIT GDF11 MAP1A WASF1 NPDC1 MSRB1 NRXN2 SLC16A6 BAALC GPSM1 LILRA5 MAMDC2 ZNRF1 DNAI3 BCAT1 C1QTNF4 ZNF792 NYNRIN ANKRD28 PTPRJ CBX2 TTC28 ZBTB8A DNMT3B NLRC4 ADA ADGRA3 FLT3 ATP1B1 MDK TSC22D1 DEPTOR HESX1 DNM1 AJUBA TOX IRAG1 LRP12 NUAK2 PROM1 SCHIP1 G0S2 TSPOAP1 ZFTA GUCY1A1 VNN2 APOBEC3A LRG1 KIAA0513 CDK6 MLLT11 SLC35G2 LDLRAD2 SMYD3 ZBTB46 AQP9 CRISPLD2 TMEM154 DIPK1B MTHFD2L MEGF9 CPXM1 COL24A1 FGD4 SIRPB1 HK3 ALOX5 CR1 MAST4 JUP PLBD1 SLC2A4RG RAB31 TBC1D16 MNDA NPR3 TASP1 TGFBI SLC11A1 TRAF5 C5AR1 LUZP1 KCNK17 KLHL24 ZNF709 TFPI ANGPT1 LRRC70 ITM2C TMEM201 SNTB2 ADGRG5 MMP2 SSBP2 MYCN

Column: medi-99-e22047-s002.docx-1-Gene_symbol
Caption: Supplemental Digital Content
Genes (128): CRISP3 BMX MGAM CMTM2 STOX2 PRSS33 AKTIP CYP4F3 HTRA4 IPCEF1 FBLN5 KIF21B MFAP3L ORM1 MMP9 GCA ORM2 DAPK2 IL18RAP PKP2 POU2AF1 CEACAM6 CDC14B HP LRRN1 SLC37A3 DNAH10 RETN TCN1 PPEF1 MS4A3 PRDM5 SLC26A8 PADI4 LTF CRISP2 CD24 SIGLEC5 SERPINB10 CEBPE CHIT1 PCOLCE2 GJB6 CSGALNACT1 PLEKHG3 CEACAM3 S100P OLR1 FAM47E-STBD1 KCNJ15 CDA ATP2C2 LCN2 SYNE1 STEAP4 CAPN3 MMP8 IVNS1ABP CAMP CEACAM1 P2RY13 BCL2L15 CA4 PFKFB2 CEACAM8 UGCG RBP7 CXCR2 OLFM4 CYSTM1 TFF3 GLT1D1 GPR84 AVL9 SUSD3 QPCT ANXA3 ARHGAP24 FOLR3 DRC1 LRRC4 CKAP4 MCEMP1 CPNE3 LGALSL VEPH1 CLTCL1 S100A12 PECR PRTN3 SLC51A CRACDL CHI3L1 CEACAM21 TACSTD2 WLS PGLYRP1 ABCA13 LIN7A FCAR RGL4 GGTA1 CD177 KBTBD7 ARSG SLPI ADGRG3 BPI SLC16A14 SLC28A3 COL17A1 SHISAL2A ANKRD22 KBTBD6 FCGR3A CXCR1 TNFRSF10C CLEC4D CLEC5A F5 PRG3 ARG1 VSTM1 MME KLF5 NAV2 FGF13 MMP25

Column: medi-99-e22047-s002.docx-2-Gene_symbol
Caption: Supplemental Digital Content
Genes (83): RPS6KA2 PBX3 HOXB4 HOXA10 ADGRE1 HOXA6 PRICKLE1 RETREG1 PDGFD ADAMTSL4 CLMB TGM5 ADRB1 SLITRK4 SKIDA1 CFD HOMER3 PPP1R14A KRT17 RASAL2 HOXA7 COCH HOXA3 IRX3 HOXA1 LTC4S CT45A5 CELSR1 HOXB7 DAPL1 HOXA4 AP1S3 RAB38 HOXB5 C1orf53 CLU FOXC1 PI15 HOXB6 SLC27A6 HOXB9 C3orf80 COL4A5 SGPP1 CIBAR1 RASGRP3 NKX2-3 SLC18A2 PLPPR3 BEND6 MMP19 DIRAS3 TSLP IRX5 APOC2 PIEZO2 TMTC2 HOXA5 PRDM16 GNG2 STAR CCNA1 HOXA11 NR1I2 HOXA2 SIPA1L2 SDSL SLAIN1 JAG1 VLDLR HOXB2 HOXB8 MEIS1 NRG4 SAGE1 CCL23 SEC16B AIFM2 OCLN IGSF10 HOXB3 HOXA9 CPNE8

Column: medi-99-e22047-s002.docx-3-Gene_symbol
Caption: Supplemental Digital Content
Genes (118): KLRD1 UBASH3A KLRC3 PAX5 IL2RB FCMR SH2D1B DUSP16 ITK CD3G ZAP70 GIMAP7 NELL2 CD2 FLT3LG CD247 PVRIG GPR171 GZMB ARL4C CD28 TCL1A TC2N CD160 BLK CAMK4 NR3C2 KIR2DL5B GZMM BICDL1 TRABD2A RASGRF2 CD8B2 IFNLR1 TCF7 PHLDB2 IL7R KLF12 LRIG1 EOMES SIT1 APBA2 S1PR1 KLRC4-KLRK1 SLAMF7 IL32 TBX21 RADX IL21R KLRF1 TBC1D4 MS4A1 GATA3 MAF DOCK9 PRF1 SAMD3 LAT KIR2DL4 CLIC3 FAM153A CD6 MGAT1 THEMIS IKZF3 BCL11B RAB30 GZMA CD3E KLRC1 TGFBR3 S1PR5 RASGRP1 CTLA4 P2RY10 LTB LCK CD8B EEIG1 ZNF483 ETS1 CD27 RNF157 ICOS GNLY FCRL3 SKAP1 LEF1 PCED1B TRIB2 DIPK1A PTGDR ADTRP PYHIN1 MYBL1 SCML4 GZMH NCR3 SLFN5 BACH2 PTCH1 FGFBP2 SYNE2 TIAM1 ZNF831 CD3D PLEKHA1 CD5 EPHA4 CD8A MAL GIMAP1-GIMAP5 TIGIT RORA SPOCK3 KLRB1 SIRPG GZMK

Column: medi-99-e22047-s002.docx-4-Gene_symbol
Caption: Supplemental Digital Content
Genes (190): GIMAP4 GLT1D1 PECR MN1 VNN2 COL24A1 MYCN ALAS2 RGL4 PADI4 HOXB3 HP OLFM4 IL32 SUSD3 IRX3 CPXM1 NMU COL17A1 SPINK2 GRTP1 FLT3 HOXA4 HK3 GZMA DNM1 HOXA5 DEPTOR QPCT PLBD1 CR1L SCHIP1 KLF5 ANXA3 CAMP KLRB1 LRRC75A TLCD4 GGTA1 CEACAM21 CLEC4D MCEMP1 TFF3 CRISP2 CD24 EPB42 HSH2D FPR1 LRRK2 HEMGN LIN7A FOLR3 LRRC4 CLIP2 HOXB6 PCOLCE2 VPREB3 OBSL1 EPCAM ANKRD22 CD34 GJB6 TCN1 CYP4F3 CDA IL7R CLEC5A JUP CD14 PADI2 HOXA9 S100A12 CHIT1 PDE6G CD8A MMP8 ALOX5 TFPI ANGPT1 BAHCC1 C5AR1 CEBPE STAR TGFBI ORM1 ATP1B1 GPSM1 MEX3B EGFL7 NRXN2 TUBB1 RBP7 RHD PF4V1 NKX2-3 RHEX TPSAB1 OLR1 EMP1 KCNH2 CA4 HOXA3 SLC51A FSCN1 TRIM71 FOXC1 CEACAM8 KIAA0513 WT1 BMX CYBB ATF3 SIGLEC5 PGLYRP1 SHANK3 SLC28A3 CAPN3 HOXA7 PKP2 IL18RAP CFD MME APOC2 LDLRAD2 LCN2 SLC25A21 LRIG1 RUNX1 LRRN4 IL1R2 FCGR3A CLEC4E GNLY RETN CCNA1 IL40 MMP2 HOXA10 MAP3K7CL SLC37A3 CEACAM6 S100P TSPO2 P2RY13 CEACAM1 LUZP1 MGAM DUSP10 ABCA13 PRG3 DAPK2 CHI3L1 CTSE MMP9 LTF RPS6KA2 ORM2 CKAP4 FGF13 FPR2 HBM FCN1 CXCR2 KIF21B SOX4 ARG1 CD177 LILRA3 C1QTNF4 TCL1A MEIS1 LGALSL CA3 TACSTD2 DNAH10 MAMDC2 SELENBP1 KRT18 PF4 SPTA1 SLPI FCAR GYPB CRISP3 SYNE1 BPI HOXB5 COL4A5 ATP2C2 MMP25

Column: medi-99-e22047-s002.docx-7-Key_TF
Caption: Supplemental Digital Content
Genes (26): USF2 AR JUN CEBPB ATF2 ERG STAT3 SP3 HDAC3 HDAC2 NR3C1 TFAP2A YBX1 CREBBP RELA IRF1 NFKB1 CREM TP53 SPI1 SP1 ELF1 CEBPA GATA1 NR4A1 WT1
